Paper: PMC3941117
Source: Rummagene, which extracts columns of genes from supplementary tables. Genes are given as human symbols even where the study used another organism, and not in the table's order.

Column: supp_gr.160788.113_Table_S4.xlsx-Table_S6-Unnamed_1
Caption: Supplemental Material
Genes (12): AMELY RPS4Y1 CD24 KDM5D DDX3Y RPS4Y2 ZFY USP9Y UTY SRY TBL1Y NLGN4Y
